Paper: PMC10746608 (part 6 of 37)
Source: Rummagene, which extracts columns of genes from supplementary tables. Genes are given as human symbols even where the study used another organism, and not in the table's order.

Column: 427_2023_709_MOESM4_ESM.xlsx-KLF4_Targets_Enrichment-Unnamed_54
Caption: goal, we first performed enrichment analyses on the lists of the known targets of **4**  Supplemental data file 4. GO analyses of TFs KLF4, MITF, NR3C1, and SOX2. (XLSX 2673 kb)
Genes (135): ABL1, AGO2, ALYREF, ANAPC11, AP2S1, ARHGAP27, ARHGAP33, ARSI, ARTN, BCAR1, BMPR1A, CBX2, CDC16, CDC42, CDK1, CDK11B, CDK2, CDK4, CDKN1A, CDKN2A, CENPA, CENPP, CENPQ, COL4A1, COPS7B, CPSF3, CTNNB1, DNAJB1, EGR3, EIF2S1, EIF5, ERBB2, ERI1, EXOSC5, EXT1, FEV, FGF12, FGF18, FLRT2, FN1, FOXO3, FUS, FYN, GIT2, GNG12, GRPEL2, GSK3B, H3C1, H4C11, HAS3, HIPK2, HNRNPL, HOXB3, HYOU1, ID2, IQGAP3, ISCU, ITPR3, JUN, KDSR, KIF11, KRAS, L1CAM, MEPCE, MIS12, MNAT1, MRPS17, MTMR9, MVB12A, MZT1, NCAPG2, NFATC2, NFKBIA, NKX2-5, NRAS, NUF2, NUP88, NXT1, PAK6, PDGFA, PIK3R1, PIP5K1C, PLA2G6, POLR2I, PPL, PPP1CA, PPP2CB, PRDX5, PSEN1, PTEN, PTPN12, RACGAP1, RALGDS, RAN, RAP1B, RBMX, RCC2, RHBDD2, RHEB, RNF2, RPL15, RPL18, RPL22L1, RPL27, RPL41, RPS20, RPS23, RPS25, RPS26, RPS28, RPS29, SEC11A, SEMA4B, SMAD2, SMAD3, SP1, SPRY2, STAT2, TCEA1, TCF4, TERT, TGFB2, THBS1, TOMM6, TP53, TP73, TSPAN14, U2AF1, UBB, UBC, VPS26A, VPS4A, WASF2, WNT3, WNT7B

Column: 427_2023_709_MOESM4_ESM.xlsx-KLF4_Targets_Enrichment-Unnamed_55
Caption: goal, we first performed enrichment analyses on the lists of the known targets of **4**  Supplemental data file 4. GO analyses of TFs KLF4, MITF, NR3C1, and SOX2. (XLSX 2673 kb)
Genes (129): ABL2, AGAP3, AGO1, ALYREF, APOE, ARHGAP26, ARL2, ATRIP, BCAR1, BHLHE40, BLOC1S1, BMP2, BMP4, CALM1, CALR, CAPN10, CBL, CBX2, CCNB1, CDC16, CDC42, CDK1, CDK12, CDK2, CDKN1A, CDKN1B, CENPA, CENPF, CENPQ, CEPT1, CNBP, COX17, CPSF3, CTNNB1, CXXC4, DDX5, DNALI1, DSN1, DVL2, E2F1, EHD1, EIF3E, EIF3I, EIF4B, EXOSC10, EZR, FGF18, FGFR3, FMNL1, FUBP1, FZD5, GABARAP, GATA3, GDNF, H4C1, H4C4, HAS2, HDAC5, IGF2, INO80, IQGAP1, JUN, JUND, KIF15, KIF3B, KL, LAMC2, LHX5, LIMK1, MAD2L2, MAP2K7, MAPK6, MAPK9, MEF2D, MNAT1, MRPS15, MVB12A, MYL12A, MYO9B, MZT1, NBR1, NDE1, NEK7, NFATC1, NFATC4, NID2, NSFL1C, NUAK1, NUDT21, NUP160, NUP43, NUP88, PCBP1, PIK3R1, PIP5K1B, PIP5K1C, PML, POLR2E, PPP1CA, PPP2CA, PRDX2, PRPH, PSME4, RASGRP2, RHEB, RPL19, RPL27, RPL27A, RPL41, RPS2, RPS23, RPS25, RPS28, SF3B1, SKA2, SP1, SPC25, SPTAN1, SSR1, SUGP2, TAF10, TAF6, TERT, TGFB1, TUBA1C, UBAP1, UBB, VPS4A, YES1

Column: 427_2023_709_MOESM4_ESM.xlsx-KLF4_Targets_Enrichment-Unnamed_56
Caption: goal, we first performed enrichment analyses on the lists of the known targets of **4**  Supplemental data file 4. GO analyses of TFs KLF4, MITF, NR3C1, and SOX2. (XLSX 2673 kb)
Genes (130): ABCA3, ABI1, ACVR1B, ADH5, ADRB2, AGO1, AGO2, APOE, ARHGAP27, ARHGAP30, ARSI, AURKB, BCL2L11, BTG2, CASP9, CBL, CCT6A, CDC16, CDK1, CDK2, CDK4, CDK5, CDKN1B, CENPA, CENPF, CHMP2A, CNOT10, COL4A5, CPSF3, CTNNB1, CYLD, DEAF1, DNAJA2, DSN1, E2F1, EFNA1, EIF2AK2, EIF3J, EPS15, EZR, FGF18, FLT1, FXYD4, FZR1, GADD45G, GAR1, GFM2, GIT1, GTF2H1, HIPK2, HMGA2, IQGAP1, JAM2, KDSR, KRAS, LIN7B, LRP6, LSM4, MAP1LC3B, MAPK9, MOB1B, MTA2, MYL12A, MYO5A, NANOG, NEUROG1, NFATC3, NFATC4, NR2C2AP, NRAS, NUP160, NUP88, NXF1, OPN3, ORC5, PDGFC, PFN1, PHF5A, PIK3CB, PIP5K1B, PIP5K1C, PLA2G6, PLTP, PMAIP1, PML, POLR2I, PPP2CB, PRCC, PSEN1, PSMC5, RAB1A, RAD9A, RAN, RANBP2, RDH10, RELN, RHEB, RPL15, RPL18, RPL19, RPL22L1, RPL41, RPS15A, RPS20, RPS25, RPS28, RPS29, SEH1L, SIAH2, SMAD3, SOCS2, SP3, SP4, SPC25, SRSF10, SSR1, STIP1, STT3B, SUGP1, TAF6, THBS3, TP73, TSPAN17, TUBA1B, UBC, WASF2, WNT4, YES1, ZNF707, ZWINT

Column: 427_2023_709_MOESM4_ESM.xlsx-KLF4_Targets_Enrichment-Unnamed_57
Caption: goal, we first performed enrichment analyses on the lists of the known targets of **4**  Supplemental data file 4. GO analyses of TFs KLF4, MITF, NR3C1, and SOX2. (XLSX 2673 kb)
Genes (118): ABL1, ACKR5, ANAPC11, AP1M1, ARHGAP26, ARHGAP33, ARPC4, AURKB, BANP, BMF, BMP2, BTBD9, CC2D1B, CDC42, CDK2, CDK4, CDKN1A, CENPF, CNOT2, CPSF6, CTNNB1, CYTH3, DIAPH3, DSN1, DVL2, EFNA3, EIF2B5, EIF5, ERI1, FDFT1, FGF12, FLT1, FN1, FOSL1, FOXO3, FYN, FZD1, FZD2, GDF3, GNB2, H4C6, HAUS8, HIPK2, HNRNPF, HSP90AB1, HSPA1B, HYOU1, JUN, KRAS, LFNG, LHX1, LSM3, LSM4, MICAL1, MNAT1, MRPL38, MSX1, MTMR4, MYO5A, NDEL1, NFATC2, NFKBIA, NUDT21, NUP160, NUP43, NUP88, ORC6, PABPN1, PAK4, PDGFC, PFN1, PIK3R1, PIP5K1C, PLD2, PMAIP1, PNPLA8, PPP2CA, PSMC5, RANBP2, RAP1B, RASGRP1, RASGRP2, RCE1, RDX, RELN, RHEB, RPL18, RPL19, RPL22L1, RPL27, RPL27A, RPL41, RPS2, RPS23, RPS28, RPS29, SDC4, SDCBP, SMAD7, SMARCD1, SPP1, SPRY2, SURF1, SUZ12, TACC3, TLN1, TMED3, TP73, TUBA1A, TUBA1C, UBB, UBC, UBE2N, VASP, WASF2, WEE1, WNT1, ZNF704

Column: 427_2023_709_MOESM4_ESM.xlsx-KLF4_Targets_Enrichment-Unnamed_58
Caption: goal, we first performed enrichment analyses on the lists of the known targets of **4**  Supplemental data file 4. GO analyses of TFs KLF4, MITF, NR3C1, and SOX2. (XLSX 2673 kb)
Genes (116): ABL1, ACIN1, ADCY7, AGO2, AHCTF1, ANAPC11, APOE, AURKB, BAIAP2, BAK1, BARD1, BCAR1, CACNA1H, CALR, CBX8, CCNB1, CDC42, CDK2, CTNNB1, CXCL12, CYTH3, DECR1, DNAJC19, EFNB3, EPS15, ERBB2, ERLIN1, FGFR3, FOXO3, FXYD1, FZD5, GPC4, H4C1, HEY2, HNRNPA2B1, HRC, HSP90AB1, ID2, JUN, JUND, KIF1C, KLC1, KRAS, L1CAM, LDHA, LHX9, LRPPRC, LSM3, MBOAT7, MRPL13, NANOG, NFE2L2, NFKBIA, NMT2, NOP56, NR4A2, NRBF2, NSFL1C, NUP43, PAK4, PARP16, PDGFC, PDXK, PES1, PHC1, PIP5K1B, PKN2, PML, POLR2A, POLR2I, PPP1CA, PPP2CB, PRDX1, PSMC5, PTEN, RALGDS, RAN, RANBP2, RARG, RASGRP1, RBBP4, RBM39, RDX, RIPK1, RPL17, RPL27A, RPL41, RPN1, RPS20, RPS25, RPS29, SEC13, SFN, SIAH1, SKA2, SLIT2, SMAD2, SMAD3, SOCS3, SPTBN1, SRP54, SSR1, TBC1D13, TCF3, TLN1, TOMM7, TUBA1B, TUBB4B, U2SURP, UBA52, UBB, UTRN, WEE1, XBP1, XPO1, ZIC5

Column: 427_2023_709_MOESM4_ESM.xlsx-KLF4_Targets_Enrichment-Unnamed_59
Caption: goal, we first performed enrichment analyses on the lists of the known targets of **4**  Supplemental data file 4. GO analyses of TFs KLF4, MITF, NR3C1, and SOX2. (XLSX 2673 kb)
Genes (114): ABL1, ACTR1B, ADH5, ANAPC11, ANLN, ATRIP, B3GALNT2, BAIAP2, BAK1, BCL2L12, BMP4, BMP7, CALU, CDK1, CDK2, CDK5, CDKN1B, CENPH, CEP78, CHMP2A, CTNNB1, CYTH3, DEF6, EGR1, EIF2AK2, EIF2S2, EIF3E, ERBB2, ESRRA, EZR, FGFR4, FZD2, GAR1, GTF2A1L, HIVEP3, HNRNPC, HNRNPD, HSPA1A, HSPA9, ID3, IFT20, JUP, KIF1B, KRAS, LAMC2, LAMTOR1, LDLR, LIMK1, LLGL1, LSM2, MAP3K1, MAPK9, MIS18BP1, MRPS10, MSN, NANOG, NCAPG2, NCOA3, NFIA, NLRP3, NMT2, NPM1, NR2C2AP, NR2F6, NR4A2, ORC6, PCBP1, PCK2, PIP5K1C, PLK3, PMS2, PMVK, POLD1, POLR2I, PPP2CA, RAB5A, RAB5C, RALGDS, RAP1B, RASGRP1, RDX, RET, RPL18, RPL19, RPL22L1, RPL41, RPS20, RPS23, RPS28, RTN4, SDC3, SELENOI, SF3A1, SKA2, SNF8, SOCS3, SP3, SPP1, ST13, STT3B, TBP, TBX6, TCF3, TGFB1, TGFB2, TNFSF13, U2SURP, UBA52, UBAP1, UBC, UBE2N, WNT3, WNT6, YWHAB

Column: 427_2023_709_MOESM4_ESM.xlsx-KLF4_Targets_Enrichment-Unnamed_60
Caption: goal, we first performed enrichment analyses on the lists of the known targets of **4**  Supplemental data file 4. GO analyses of TFs KLF4, MITF, NR3C1, and SOX2. (XLSX 2673 kb)
Genes (110): ADA, AP1M1, APH1A, APOE, ARF4, ARHGAP33, BARD1, BCAR1, BCL11A, BMPR1A, CALM3, CCDC88A, CDC16, CDC42, CDC42SE2, CDK1, CEBPG, CENPT, CEP78, COL5A1, EIF2S1, EIF4B, ELL, EPHA2, ERBB2, FDPS, FGFR3, FKBP1A, FN1, FZD1, FZD5, GDF15, GNG12, GPD1L, GRSF1, HNRNPC, HNRNPL, HSPA12A, HSPA4, HYOU1, IGF2, INPP5K, ITGA3, ITGB1, JUN, KL, KLF4, LAMTOR2, LDLRAP1, LIMK1, LLGL1, LMNB1, LSM2, MAFK, MAPK9, MBOAT2, MCL1, MKLN1, MNAT1, NFATC4, NFE2L2, NFKBIA, NOD2, NOP58, NR2F2, NRAS, NUF2, OAZ2, ORC5, PAK6, PFN1, PIK3CB, PIP5K1C, POLR3B, PPP1CA, PPP2CA, PRDX2, PTEN, PTPN12, RAN, RANBP2, RELN, RHOG, RNF185, RPL15, RPL19, RPL41, RPS23, RPS29, SF3A2, SKA2, SMAD2, SNF8, SNX1, SP3, SPP1, SRGAP2, STK38, TAB3, TAF10, TCF4, TRA2B, TRMT112, TUBA1A, UBB, UBC, UBE2N, WNT4, YES1, ZNF143

Column: 427_2023_709_MOESM4_ESM.xlsx-KLF4_Targets_Enrichment-Unnamed_61
Caption: goal, we first performed enrichment analyses on the lists of the known targets of **4**  Supplemental data file 4. GO analyses of TFs KLF4, MITF, NR3C1, and SOX2. (XLSX 2673 kb)
Genes (103): AP2B1, ARHGAP30, BCAP31, BDNF, BMP7, CALM1, CBX5, CC2D1A, CCNB1, CDC42, CDK12, CDKN1B, CENPL, CIAO1, COPS6, CPSF1, E2F1, EFNA1, EGR1, EGR3, EPHA2, FMNL1, FN1, FXYD7, FYN, FZD1, GATA6, GDNF, GFPT2, GIT2, GSK3B, HMGA1, HNRNPC, HNRNPL, HSPA1B, IDH1, ITGA2, JUN, KRAS, L1CAM, LAMC2, LAMTOR1, MAP2K7, MAPK7, MAPK9, MDH2, MNAT1, MOV10, NEUROG1, NFIB, NGFR, NODAL, NRBF2, NTNG2, NUDT21, NUP160, OCLN, PAK6, PARD6B, PARP14, PER2, PHF1, PIP5K1B, PORCN, PPFIBP1, PPP2CA, PPP2CB, RANBP2, RAP1B, RASSF7, RB1CC1, RBMX, RDX, RHOF, RPL22L1, RPL27A, RPL41, RPL7A, RPS2, RPS20, RPS23, RPS26, RPTOR, SHC3, SKI, SMAD2, SNUPN, SPP1, SPTAN1, SRGAP1, SSR1, SYNJ2, TBC1D17, TK1, TLN1, TP73, TPR, TUBA1C, UBC, UTP3, WDR48, WNT7B, ZNF263

Column: 427_2023_709_MOESM4_ESM.xlsx-KLF4_Targets_Enrichment-Unnamed_62
Caption: goal, we first performed enrichment analyses on the lists of the known targets of **4**  Supplemental data file 4. GO analyses of TFs KLF4, MITF, NR3C1, and SOX2. (XLSX 2673 kb)
Genes (100): ACER1, ACVR2B, ARHGAP30, ARTN, B3GAT3, BMPR1A, BRIP1, CALM1, CALR, CASP9, CDC42, CDK5, CDKN1A, CDKN2A, CDT1, CENPP, CENPU, CITED2, CNOT8, DHH, DIAPH3, DSN1, DYNLL1, EFNA3, FN1, FUS, FXYD4, GTF2H1, HNRNPL, HSPA8, ICMT, JAK2, JUN, JUND, LAMTOR1, MSN, MYBBP1A, MYO1B, NFE2L2, NKX2-5, NLRP3, NODAL, NPM1, NQO1, NRAS, NUDT21, NUP43, NUP62, OCLN, PAK4, PARD6A, PDGFC, PHC1, PHF5A, PIGP, PIK3CB, PIP5K1B, PIP5K1C, PLEK2, POLR2D, POLR3D, PPP2CB, PPP2R5B, PRDX4, PRKAG1, PRKX, PSMD14, PTPN6, RAB5A, RAB8A, RICTOR, RPL18, RPL41, RPS15A, RPS20, RPS25, RRP1B, SAE1, SEC61A1, SLC5A5, SMAD2, SNX5, SP1, SRD5A3, SRPK1, SUGP1, SURF1, TAB3, TBCD, TGFB1, TGFB2, TOMM6, TP73, TRPM7, TUBA1B, UBA52, UBC, WEE1, WNT11, ZC3H15

Column: 427_2023_709_MOESM4_ESM.xlsx-KLF4_Targets_Enrichment-Unnamed_63
Caption: goal, we first performed enrichment analyses on the lists of the known targets of **4**  Supplemental data file 4. GO analyses of TFs KLF4, MITF, NR3C1, and SOX2. (XLSX 2673 kb)
Genes (98): ABI1, ABL1, ADCY7, ALYREF, ANXA7, AP2B1, APOE, ARPC4, ATRIP, BAD, BMPR1A, BRPF3, CALM1, CBX4, CCNA2, CCNB1, CDK4, CDKN1B, CDKN2C, CENPQ, CENPT, CHST11, CLTC, COL5A1, COPS5, CXCL12, DECR1, DIAPH3, DLK1, DSN1, DVL2, DYNC1H1, EGR3, EIF2AK2, EIF2S1, EIF2S2, ERBB2, FYN, GATA6, GLI3, GNGT2, GOT2, GRHL2, GRK4, HNRNPF, HSPA1A, HSPA8, ICMT, INPP5K, ITGB1, JUN, KIF2A, KLC4, KLF6, LDHB, LLGL1, MAP2K7, MAP3K1, MAPK7, MNAT1, MRPL38, MRPL40, MYO5C, NINL, NR4A1, NRAS, PAK4, PHC1, PHF5A, PIKFYVE, PLXNB1, POLR2E, POLR3F, PPP2CB, PTPRA, RAD9A, RIPK1, RPL19, RPL22L1, RPS20, RPS23, RPS25, RPS28, RPTOR, SELENOI, SHC1, SLC18A3, SLC38A9, SPTBN1, TAF10, TCN2, TGFB1, TGFB2, TKFC, TNFSF13, TUBA1A, WDR12, YES1

Column: 427_2023_709_MOESM4_ESM.xlsx-KLF4_Targets_Enrichment-Unnamed_64
Caption: goal, we first performed enrichment analyses on the lists of the known targets of **4**  Supplemental data file 4. GO analyses of TFs KLF4, MITF, NR3C1, and SOX2. (XLSX 2673 kb)
Genes (91): ABI1, ABI2, AGO3, B3GALT6, BAD, BCL2L11, BYSL, CASP9, CCNB1, CDC42EP5, CDK1, CDK5, CDKN2A, COPS5, COX7A1, CPSF3, CRB3, CREB3, CTSW, DNAJB1, DOCK8, DSN1, EIF2AK2, EIF2S1, EPHA2, FN1, FXYD1, FYN, GDNF, GLB1, GNG12, GRK6, GRSF1, HEY2, HMGA1, HNRNPA2B1, HNRNPC, HNRNPF, HSP90AB1, ID2, KL, LDHA, MAP2, MAP3K1, MRPL1, NEFL, NOP56, NR2C2AP, NR2F1, NUP88, OCLN, PCK2, PHC1, PIP5K1C, POLR3G, PPFIBP1, PRDM14, PRDX1, PSEN2, PSMC5, RAB8A, RAB8B, RAC1, RANBP2, RCC2, RPS23, RPS26, RPS28, SIAH2, SMAD3, SPC25, SPCS2, SPP1, SPRY2, SRP54, STX4, SYNJ2, TBC1D15, TBL1X, TBX3, TFAP2B, TGFB2, TP73, TUBA3C, UBB, VAPA, VASP, WASF2, XPO1, YES1, ZBTB7A

Column: 427_2023_709_MOESM4_ESM.xlsx-KLF4_Targets_Enrichment-Unnamed_65
Caption: goal, we first performed enrichment analyses on the lists of the known targets of **4**  Supplemental data file 4. GO analyses of TFs KLF4, MITF, NR3C1, and SOX2. (XLSX 2673 kb)
Genes (89): ABI1, AP1M1, AP2S1, ARTN, ATG2A, ATG5, ATP2A3, BAD, BAG1, BAIAP2, BANP, BHLHE40, BMP4, CCT6A, CDC42SE2, CDK4, CDT1, CEP78, CHST11, COL2A1, COX20, DENND2C, EGR1, EIF5, ETNK2, FGF18, FN1, FXYD4, FXYD7, FZD2, FZR1, GATA4, GNGT2, GTF2H1, HNRNPA2B1, HNRNPD, ID2, IGF2, INCENP, INSR, IRAK2, IVNS1ABP, JAK2, JUN, JUP, KRAS, LIN52, LITAF, MAP2K7, MAPK7, NDE1, NEFM, NELFB, NFE2L2, NMT2, NR2F1, NRAS, NTF3, NUF2, NUP43, ORC6, PAK4, PAK6, PCSK2, PHKB, PIGZ, PIK3R1, PIP5K1C, PLXNB1, PTEN, RPL41, RPLP2, RPS23, RPS25, RPS29, SHC3, SMAD3, SNUPN, SP1, SQLE, TAB3, TCEA1, TGFB1, THBS1, TUBA3C, UBB, UGGT1, WNT1, XPNPEP3

Column: 427_2023_709_MOESM4_ESM.xlsx-KLF4_Targets_Enrichment-Unnamed_66
Caption: goal, we first performed enrichment analyses on the lists of the known targets of **4**  Supplemental data file 4. GO analyses of TFs KLF4, MITF, NR3C1, and SOX2. (XLSX 2673 kb)
Genes (89): ACER1, AMOTL2, ANKRD28, AP2B1, ARF1, ATIC, ATP5F1D, BAG1, BARD1, CALM3, CBX2, CDC42EP3, CDK1, CDT1, CENPU, CHST12, CLK4, CTNNA1, DLGAP3, EXT1, FYN, GID8, GLB1, GPC1, GSTM1, HNRNPA1, HNRNPC, HNRNPD, HNRNPF, HSPA1L, IGF2, INO80, INSR, ITGB1, JAK3, JARID2, JUN, JUND, KLF9, KRAS, L1CAM, LAMB2, LAMC2, LDLR, MAPK6, MTA2, MVB12A, MYO9B, NDEL1, NEK7, NFATC2, NFKBIA, NMT2, NOP58, NR2F6, NUP62, PICALM, PIK3CB, PIK3R1, PKM, PKN2, POLR3H, PPP1CA, PSEN1, PSMD14, PTPN6, PTPRA, RAB5A, RAC1, RAD9A, RIPK1, RPS26, RPS28, RPS29, SCN2B, SEC13, SNAI1, STRN, TCEA1, TGFB1, TRMT112, UBB, UBC, UBE2C, VASP, XBP1, YWHAQ, ZNF142, ZNF143

Column: 427_2023_709_MOESM4_ESM.xlsx-KLF4_Targets_Enrichment-Unnamed_67
Caption: goal, we first performed enrichment analyses on the lists of the known targets of **4**  Supplemental data file 4. GO analyses of TFs KLF4, MITF, NR3C1, and SOX2. (XLSX 2673 kb)
Genes (83): ABL1, AFMID, AGO1, ARTN, BAD, BCAR1, BTG2, CA11, CALM1, CBX3, CCDC88A, CCR6, CDC42EP2, CDC7, CDK4, CDKN1A, CDKN2A, CTNNB1, DENND2A, EFNA5, EGR3, EIF5B, ESYT1, FBXL8, G3BP1, G6PC3, GATA2, GNG12, GSK3B, GTF2H5, HNRNPC, HNRNPD, HNRNPL, HSP90AA1, HSPA8, IGF2, IQSEC3, IRF3, ITGB1, JUN, JUP, KIF11, MAP2K7, MAP4K3, MARK2, MYL11, NDC1, NFKBIA, NLRP3, NUP43, PIK3CB, PIP5K1B, PIP5K1C, PLK3, PMAIP1, PMEPA1, PML, PNPLA3, POLR2I, PPIL3, RAB8A, RAC1, RCC2, ROBO2, RPL27A, RPS25, RPS29, SDF2L1, SHC1, SLC25A1, SMAD3, SRPK1, STRN, SUZ12, TAF6, TEAD2, TGFB2, TJP3, TUBA1C, TUBB4B, UBC, UBE2C, UTP3

Column: 427_2023_709_MOESM4_ESM.xlsx-KLF4_Targets_Enrichment-Unnamed_68
Caption: goal, we first performed enrichment analyses on the lists of the known targets of **4**  Supplemental data file 4. GO analyses of TFs KLF4, MITF, NR3C1, and SOX2. (XLSX 2673 kb)
Genes (84): ADA, AP2S1, ARF1, BAD, BCAR1, BNIP3, CBX8, CDC7, CDK1, CDK2, CDKN1A, CDKN1B, CENPT, COL6A2, CRB3, CYLD, DVL2, EGR3, EIF3I, EPS15L1, ERBB2, FGFR4, FN1, FOSL1, FXYD1, GATAD2A, GDF15, GLB1, GLI1, GPD1L, HNRNPD, HSP90AB1, ID3, ITGA3, ITGB1, JAK2, KIF15, KRAS, LAMTOR1, LSM2, MAPK6, MBTPS1, MEIS1, MNAT1, MOS, MRPL13, NCAPH2, NDC1, NDE1, NFYB, NINL, NR2F6, NUP43, OCLN, OFD1, PAFAH2, PIP5K1C, PMAIP1, PPIL3, PSEN2, PSMC5, RAB5A, RAPGEF1, RBBP8, RBMX, RPL27A, RPS26, RPS28, RRP1B, SF3B1, SH2B2, SLC19A3, SMAD3, SNF8, SSR2, STX4, TGFB1, TPR, TRAPPC1, TUBA1B, VIM, WNT3, ZNF143, ZWINT

Column: 427_2023_709_MOESM4_ESM.xlsx-KLF4_Targets_Enrichment-Unnamed_69
Caption: goal, we first performed enrichment analyses on the lists of the known targets of **4**  Supplemental data file 4. GO analyses of TFs KLF4, MITF, NR3C1, and SOX2. (XLSX 2673 kb)
Genes (84): AIMP2, AP2B1, APOE, ARHGEF4, ARPC4, BMF, BRD1, CALM1, CDC16, CDK1, CDKN1C, CENPT, CHMP2A, CIC, COX7B, CRB3, CSPG5, CXCL12, DYNLL1, EGR1, EIF3J, EIF5, ELL, EPS15, EVPL, FBXL3, FGFR3, FXYD7, FZD5, GLI3, GSK3B, HNRNPL, HRC, HSPA2, IGF2, IGF2BP1, IRF1, ITGA2, JAK3, JUN, KLF5, LAMB2, MANF, MOV10, MPHOSPH10, MRPL40, MYL12A, MZT1, NFATC1, NFATC3, NUP43, PAK4, PCK2, PIK3R1, PIKFYVE, PIP5K1B, PLIN3, PLXNB1, PNPLA2, PRKCSH, PSMC5, RALGDS, RAN, RANBP2, RBMX, RCC2, RICTOR, RPA1, RPS20, SEC13, SIAH2, SLC44A3, SRSF10, ST6GALNAC2, SUGP1, SYT1, TGFB1, THBD, TJP2, UBC, VEGFC, WDR12, WNT4, YWHAG

Column: 427_2023_709_MOESM4_ESM.xlsx-KLF4_Targets_Enrichment-Unnamed_70
Caption: goal, we first performed enrichment analyses on the lists of the known targets of **4**  Supplemental data file 4. GO analyses of TFs KLF4, MITF, NR3C1, and SOX2. (XLSX 2673 kb)
Genes (81): AGRP, AKAP10, ARHGEF4, ATRIP, BAD, BHLHE40, BYSL, CACNA1H, CALR, CALU, CDC7, CDK5, CDKN1A, CDKN1B, CENPF, CENPU, CKS1B, CLK1, CLTC, COL6A1, COPS8, COX7B, CREBRF, CSPG4, CXCL12, DIAPH3, DOCK8, ECT2, EHD1, FN1, FOSL1, FZD1, GAK, GPX1, GSK3B, HSPA2, JAK3, JUP, KIF2C, KL, KRAS, LAMB1, LDLR, MAP4K4, MAPK6, MEF2D, MRPL49, MYL11, NDEL1, NEK7, NFATC2, NMT2, NR4A1, NRP2, NUP88, OCLN, PHKB, PPL, PPP2R5B, PRKCSH, PSEN1, RANBP2, RMI1, RPL22L1, RPS20, RPS25, RPS29, SHOC2, SLC44A4, SMNDC1, SRGAP2, STK24, SUGP1, TCF4, TRAPPC4, TUBA1A, VASP, VPS11, YWHAG, ZNF263, ZWINT

Column: 427_2023_709_MOESM4_ESM.xlsx-KLF4_Targets_Enrichment-Unnamed_71
Caption: goal, we first performed enrichment analyses on the lists of the known targets of **4**  Supplemental data file 4. GO analyses of TFs KLF4, MITF, NR3C1, and SOX2. (XLSX 2673 kb)
Genes (86): ABI2, AGO3, AP2A1, APAF1, APH1A, ARHGEF2, ATP2A3, ATP6V1B2, BARD1, CALM1, CALR, CASP9, CDC7, CDKN1A, CDKN1B, CENPH, CENPU, CLTC, CNTNAP1, CREB3, CSK, CTNNB1, DIAPH3, DYNC1H1, EFNA5, EIF2B5, EIF3E, ELL, EMP3, FARP2, FBXL3, FOS, GADD45G, GDNF, GNGT2, GRSF1, H4C1, HNRNPC, HYOU1, INSR, JUN, KIF2C, KIF9, LDLR, MAP4K3, MOV10, MRPS2, MYL12A, NCAPH2, NDC1, NFATC1, NFATC2, NFKBIA, NLRP3, NR4A2, NUDT21, OGT, PIP5K1C, PML, PPP1CA, PRODH, PSMC5, PTCH2, RALGDS, RANBP2, RPL22L1, RPL27A, RPLP2, RPS20, RPS25, RPS29, SCCPDH, SLC44A1, SMAD2, SNAI1, SNX5, SURF1, TCEA1, TCF3, TRAPPC5, TUBB, VEGFC, WASF2, YWHAB, YWHAH, ZWINT

Column: 427_2023_709_MOESM4_ESM.xlsx-KLF4_Targets_Enrichment-Unnamed_72
Caption: goal, we first performed enrichment analyses on the lists of the known targets of **4**  Supplemental data file 4. GO analyses of TFs KLF4, MITF, NR3C1, and SOX2. (XLSX 2673 kb)
Genes (79): ABI2, ACIN1, ADA, AP2A1, APH1A, ARHGEF2, ARTN, BAZ1B, CALR, CD55, CDK1, CDK5, CDKN1B, CENPT, COL2A1, CRIPTO, CYLD, DARS2, DLGAP3, DNALI1, DYNC1H1, EFNB2, EGR1, FAF2, FBXL3, FDFT1, FGF18, FN1, FOS, FYN, GRSF1, H4C1, HNRNPF, HSP90AA1, HSP90AB1, HSPA8, ITGA8, JUN, KIF2A, LAMB1, LHX2, MAP4K4, MRPL13, MYL11, MYO5A, NANOG, NFATC4, NGFR, NOL12, NR4A1, NUP133, NUP88, OFD1, PFKP, PHC1, PHF5A, POLA2, RAN, REST, RPL22L1, RPS20, RPS28, SERP1, SHH, SLC44A2, SMAD2, SMAD7, TMSB4X, TOP3A, TRIP4, UBAP1, UBE2C, UBE2N, VAMP3, WDR48, YES1, YWHAB, ZBTB7A, ZWINT

Column: 427_2023_709_MOESM4_ESM.xlsx-KLF4_Targets_Enrichment-Unnamed_73
Caption: goal, we first performed enrichment analyses on the lists of the known targets of **4**  Supplemental data file 4. GO analyses of TFs KLF4, MITF, NR3C1, and SOX2. (XLSX 2673 kb)
Genes (78): AGO1, AGO3, ALDH6A1, ARHGAP1, ASNS, BAD, C1QBP, CALM1, CALR, CASP9, CBX4, CENPL, CHD9, CHST8, COL6A2, CTNNB1, DUSP6, DYNC1I2, DYNLL1, EHD1, EIF5, ELL, FGF18, FOSL1, FZD2, GALK1, GIT2, GNB2, HNRNPC, HNRNPF, HOXC13, HOXC6, HSPA8, ID2, IGF2, ITGA3, ITGA5, JUN, KIFC1, KLF2, KRAS, LNPEP, MCL1, MED26, MYL12A, NCAM1, NFATC1, NODAL, NUP43, PHC1, PKN2, POLA2, PPP1CA, PRKAG1, RAC3, RAN, RANBP2, RCC2, RPL13A, RPL27A, RPL41, RPS20, RPS23, RPS29, SDCBP, SEC13, SF3A1, STAG1, TAB3, TCF4, TUBB, UBE2C, VAMP3, VIM, WDR48, XPO1, YWHAB, ZSCAN10

Column: 427_2023_709_MOESM4_ESM.xlsx-KLF4_Targets_Enrichment-Unnamed_74
Caption: goal, we first performed enrichment analyses on the lists of the known targets of **4**  Supplemental data file 4. GO analyses of TFs KLF4, MITF, NR3C1, and SOX2. (XLSX 2673 kb)
Genes (78): ACO2, AGO1, AGO2, AGO3, AP2B1, BAD, BCAR1, BPTF, CACNA1H, CALM1, CDC7, CDK2, CDK4, CENPF, CENPU, CHMP2A, CLTC, DUSP7, DYNC1I2, EFNB3, FGF18, FGFR4, GDNF, GNG12, GPC4, GSTM1, HEXB, HNRNPA2B1, HSP90AA1, HSPA1A, HSPA8, INTS3, ITGA2, JUN, KIT, KRAS, LAMB2, MAGT1, MAP4K4, MPHOSPH6, MRPL47, MYL11, NCAPD2, NDC1, NDE1, NFATC4, NFKBIA, NODAL, PIP5K1C, PKN3, PLCD3, PLIN3, PPIL1, PRDX6, PRKG2, PTEN, RAC1, RCC2, RCE1, RPL27A, RPLP2, RPS20, RPS23, SCN2B, SIGMAR1, SIRT1, SMAD3, SOS1, STAG1, SUGP1, TAF6, TERF1, TNFAIP1, TP73, TRAPPC8, TUBA1C, XBP1, YWHAB

Column: 427_2023_709_MOESM4_ESM.xlsx-KLF4_Targets_Enrichment-Unnamed_75
Caption: goal, we first performed enrichment analyses on the lists of the known targets of **4**  Supplemental data file 4. GO analyses of TFs KLF4, MITF, NR3C1, and SOX2. (XLSX 2673 kb)
Genes (75): AP2A1, APH1A, ARF4, BARD1, BMPR1A, CALR, CALU, CDC16, CDK2, CDK4, CDKN1A, CENPP, CLTC, COL6A1, CTNNB1, CYP4F3, DYNC1H1, FGF12, FGFR4, FN1, FZD5, GADD45G, GPS1, HNRNPD, HNRNPF, HSP90AA1, HSPA1A, ID3, INSR, IRF9, ITGB1, ITPKB, KIF2C, KRT19, MAP1LC3B, MAP3K1, MAPK6, MNAT1, MPHOSPH10, MTMR14, MZT2A, NCOR2, NDE1, NELFB, NFKBIA, NR2F1, NR2F2, NUP133, PCSK2, PKN2, PKN3, PLCD1, PPP2R5B, PSMC5, RAC1, RND2, RPRM, RPS2, RPS29, RPS3A, RPTOR, SF3A2, SMAD3, SMG1, SNF8, SPHK1, SPTBN1, SRPK1, TGFB2, TJP2, TOMM40L, TUBA1B, TUBB4B, UBB, VAPA

Column: 427_2023_709_MOESM4_ESM.xlsx-KLF4_Targets_Enrichment-Unnamed_76
Caption: goal, we first performed enrichment analyses on the lists of the known targets of **4**  Supplemental data file 4. GO analyses of TFs KLF4, MITF, NR3C1, and SOX2. (XLSX 2673 kb)
Genes (73): ADM, AGO1, AGO2, AMIGO2, BAD, BCAR1, BCL11A, BMP2, BMP4, CALM1, CBX2, CDC16, CDK12, CDK2, CDKN2A, CENPH, CENPQ, CHL1, COX7B, CPSF6, CSNK1A1, EFNB2, ELL, FGFR3, GPS1, HNRNPC, HSPA1L, HSPA9, ITGA3, ITGA8, JAK2, JUND, KAT2B, LPCAT1, LRRC1, MAFK, MRPS7, MTHFR, NAT10, NFATC2, NFE2L2, NFKBIA, NKX2-2, NR4A1, PIDD1, PPP1R14A, PTEN, PTGER4, RAC1, RALGDS, RAN, RANBP2, RHEB, ROBO2, RPL22L1, RPS20, RPS23, SLC7A5, SMAD7, SMAP2, SSR2, SYNJ2, TUBA1A, TUBB, TUBB2B, TUBB4B, UBC, VAMP4, VEGFC, WDR48, YWHAQ, YWHAZ, ZWINT

Column: 427_2023_709_MOESM4_ESM.xlsx-KLF4_Targets_Enrichment-Unnamed_77
Caption: goal, we first performed enrichment analyses on the lists of the known targets of **4**  Supplemental data file 4. GO analyses of TFs KLF4, MITF, NR3C1, and SOX2. (XLSX 2673 kb)
Genes (70): ABL1, ACTR1B, AGO1, AMIGO2, B4GALT3, BCAR1, BMP2, CALM1, CDC16, CDC7, CDK1, CDK2, CDKN1B, CENPF, CLASRP, CLTC, CPSF1, CREB3, CSNK1A1, DDOST, EPS15L1, FGFR3, FGFR4, FOSL1, GSK3B, HOXC13, INSR, IQSEC3, ITGA2, ITGA5, KAT2A, KLF6, LAMA1, LAMB1, LHX9, LMNB1, MAP3K1, MIS12, MRPL49, NCK2, NFKBIA, NR4A2, NUP62, PAFAH1B3, PIK3CB, PLK3, PML, PPP2R5B, PRKG1, PTEN, PUM1, RCC2, RPA3, RPL22L1, RPL27A, SDCBP, SNAI1, SPC25, SPTBN1, SQLE, TSLIG1, TUBB2A, UBE2C, UBXN1, UVRAG, VASP, WNT7B, YWHAQ, ZEB2, ZWINT

Column: 427_2023_709_MOESM4_ESM.xlsx-KLF4_Targets_Enrichment-Unnamed_78
Caption: goal, we first performed enrichment analyses on the lists of the known targets of **4**  Supplemental data file 4. GO analyses of TFs KLF4, MITF, NR3C1, and SOX2. (XLSX 2673 kb)
Genes (69): ABCC4, ABL2, AGO2, AKAP12, ALS2, AP2A1, ARNT, ARPC4, BDNF, BMP2, CASP6, CASP9, CDK1, CDK2, CENPF, CHMP2A, CITED2, CNTNAP1, COL2A1, COPS6, CSNK1A1, CXCL12, DYNLL1, EFNB3, EGR1, EXT1, FGFR3, GATAD2A, HCK, HNRNPF, JAK2, JUN, KL, KRAS, MIS12, MMP16, MNAT1, MOV10, MRPL47, MRPL50, NCOR1, NDE1, NOL12, NOXO1, NR2F6, PHKB, PIGP, PIK3CB, PPP1CA, PSMC5, PTH1R, RAB5A, RAC3, RAD51C, RB1CC1, RCC2, RPS23, SGK1, SIAH1, SMG7, SP1, ST6GALNAC2, STRN, TGFB1, TP73, UCK2, VAMP3, WNT8A, WTAP

Column: 427_2023_709_MOESM4_ESM.xlsx-KLF4_Targets_Enrichment-Unnamed_79
Caption: goal, we first performed enrichment analyses on the lists of the known targets of **4**  Supplemental data file 4. GO analyses of TFs KLF4, MITF, NR3C1, and SOX2. (XLSX 2673 kb)
Genes (67): ADM, AEBP2, AGO2, BAD, BMP4, CALM1, CALR, CENPA, CENPH, CENPL, COL6A2, COX7B, CXCL12, DYNC1I2, EIF4E2, FDPS, FGF18, FOS, FUS, GJB1, HNRNPC, HSPA1L, ITGA3, ITGB1, JAK3, JUN, KIF2A, LFNG, LIMK1, MASTL, MNAT1, MOV10, MRPL51, MXD4, MYL11, NDE1, NDUFS7, NEFL, NELFB, NFATC3, NFIB, NOXO1, NRP2, PACS1, PAX6, PIGZ, PIP5K1C, PPP1CA, PRKCSH, PSMC5, RAC1, RBMX, RCAN1, RFNG, RPL41, RPS23, RPTOR, SLC6A7, SMAP1, SMPD3, SNF8, SPRED2, STAT2, TRMT112, TUBA1B, UBB, ZNF219

Column: 427_2023_709_MOESM4_ESM.xlsx-KLF4_Targets_Enrichment-Unnamed_80
Caption: goal, we first performed enrichment analyses on the lists of the known targets of **4**  Supplemental data file 4. GO analyses of TFs KLF4, MITF, NR3C1, and SOX2. (XLSX 2673 kb)
Genes (66): ALYREF, AP2B1, BAIAP2, BDNF, BTG2, C1QBP, CANX, CC2D1B, CDC16, CDC42SE2, CDC7, CDK4, CENPA, CENPH, CLK1, CNBP, CNIH1, COL5A1, CTNNB1, DYNLL1, EHD1, HNRNPD, HOXC13, HSP90AB1, HSPA1B, HSPA8, ICMT, IDH1, INCENP, ITGA2, ITGB1, KIT, MAP1LC3B, MAPT, MED11, MKRN1, MPHOSPH6, NEFM, NFATC2, NR4A1, NUP50, OCLN, OTUD7B, P4HA2, PIGP, PPP2CA, RAD9A, RANGAP1, SARS2, SERPINA3, SHH, SOS1, SPTAN1, SRGAP2, SSBP1, ST14, STX16, SUGP2, TAL1, TCF3, TCN2, THBS2, TRAF4, UBC, XPO1, YWHAG

Column: 427_2023_709_MOESM4_ESM.xlsx-KLF4_Targets_Enrichment-Unnamed_81
Caption: goal, we first performed enrichment analyses on the lists of the known targets of **4**  Supplemental data file 4. GO analyses of TFs KLF4, MITF, NR3C1, and SOX2. (XLSX 2673 kb)
Genes (66): ABL1, ADI1, AGO3, ARHGAP33, ATIC, CDC16, CDKN1A, CDKN1C, CENPL, CENPP, CNEP1R1, COL6A1, COPS5, CPSF3, CTNNB1, DOCK8, EFHD2, ETF1, FN1, GALNT1, GPS1, HAUS2, HDGF, HSPA1A, HSPA2, ID2, IGF2, ITPK1, JUN, LMAN1, MAGT1, MCEE, MED20, MFGE8, NCK1, NDUFS4, NFATC1, NFATC2, NRP2, OCLN, ONECUT3, PCF11, PPP2CA, PRKAA1, PSMC5, PTH1R, RAC1, RAN, RCAN1, RET, RPS20, SERP1, SNAI1, SP1, SPRED1, SRGAP1, SRP54, SUGP1, SUMF2, THBS1, TRAF6, VAMP4, WRAP53, YES1, YWHAH, ZWINT

Column: 427_2023_709_MOESM4_ESM.xlsx-KLF4_Targets_Enrichment-Unnamed_82
Caption: goal, we first performed enrichment analyses on the lists of the known targets of **4**  Supplemental data file 4. GO analyses of TFs KLF4, MITF, NR3C1, and SOX2. (XLSX 2673 kb)
Genes (64): ABL2, ANKRD9, APBA2, ARPC4, ARTN, ATIC, BCAR1, BMP2, BRD1, CARM1, CDK1, CDKN1A, CDKN1C, CENPF, CENPL, CENPQ, CHD9, DDB1, FLT1, GJB4, GM2A, GSK3B, HAUS1, HEY2, HNRNPC, HSP90AA1, HSPA2, IFT57, ITGA8, JUP, KIF2C, KIT, LMAN1, LPAR6, LSM4, MAGT1, MMS19, MOV10, MTF2, NCK2, NDUFS2, NEDD8, NFATC4, OLA1, PABPC1, PARP16, PKN3, PML, PPP2CB, PTPRA, RARG, REST, RHOG, RPL41, RPLP2, SGK1, SPTBN1, STRN, STX12, THBS3, TUBA1C, UCK2, XPO1, YWHAH

Column: 427_2023_709_MOESM4_ESM.xlsx-KLF4_Targets_Enrichment-Unnamed_83
Caption: goal, we first performed enrichment analyses on the lists of the known targets of **4**  Supplemental data file 4. GO analyses of TFs KLF4, MITF, NR3C1, and SOX2. (XLSX 2673 kb)
Genes (62): AARS1, ADA, AGO1, AGO3, ATP2A3, BIRC5, CDK1, CDKN1A, CDKN1B, CEP63, CHMP2A, CSRP1, CTDP1, DIDO1, DUSP10, EHD1, FMNL1, GGA2, GJB1, GJB3, GNB2, GNG12, HBP1, ITGA2, ITGA5, KRT18, LAMA1, LAMTOR2, LSM3, MAP1LC3B, MTRF1L, MZT2A, NCOR2, NDC1, NDUFS1, PARP14, PCNA, PIP5K1C, PPARA, PPP2CA, PPP2CB, PPP2R5B, PSMC5, PTPRS, RAB8A, RARG, RFC4, RHEB, RIOK2, RPL7A, RPLP2, SAMM50, SIAH2, SIN3B, SOX30, SPC25, SPTAN1, ST14, TFCP2, TUBA1C, VASP, YWHAB

Column: 427_2023_709_MOESM4_ESM.xlsx-KLF4_Targets_Enrichment-Unnamed_84
Caption: goal, we first performed enrichment analyses on the lists of the known targets of **4**  Supplemental data file 4. GO analyses of TFs KLF4, MITF, NR3C1, and SOX2. (XLSX 2673 kb)
Genes (63): ACADL, AGO2, AGO3, AHCTF1, AHNAK, APOA1, CALM3, CDC42, CDK2, CDKN1B, CENPP, CHMP2A, CLTC, CTNNA1, CTSW, DIAPH3, ELL, FOSL1, GADD45G, GDNF, GIT1, GJB5, GNGT2, GPX1, GSK3B, HEY2, HSPA8, HYOU1, ID2, KAT2B, LAMTOR1, LMAN1, MRPS33, MTMR10, NANP, NDC1, NELFB, P4HA2, PARP6, RAB10, RDX, RHOG, RIOK1, RPL10, RPLP2, SAMM50, SDCCAG8, SEC61A1, SGK1, SMCR8, SOS1, SRGAP2, SRPK1, SUGP1, TBP, TGFB2, THBS2, TUBB2B, U2SURP, WEE1, WT1, YWHAB, ZNF471

Column: 427_2023_709_MOESM4_ESM.xlsx-KLF4_Targets_Enrichment-Unnamed_85
Caption: goal, we first performed enrichment analyses on the lists of the known targets of **4**  Supplemental data file 4. GO analyses of TFs KLF4, MITF, NR3C1, and SOX2. (XLSX 2673 kb)
Genes (58): ABI2, ACADM, APAF1, ARF1, CAPZA2, CDC16, CDKN1B, CEBPA, CENPH, CENPP, CENPQ, CHMP2A, CITED2, CKB, CLTC, CSPG4, CTDP1, CTNNA1, CTNNB1, CXCR4, DYNC1I2, EIF4E2, FGF18, FGFR4, GDNF, GFRA1, GGA3, GIPC1, JAK2, JUND, KAT2A, KRAS, LRRFIP1, LSM2, MTMR12, NCK1, NDC1, NFATC4, ONECUT1, P4HA2, PIK3CB, PPP2CB, RAB1A, RNMT, RPL12, RPL41, RPS23, RPS25, SEC13, SIAH1, SRGAP1, THBS1, TUBA1B, TUBB2A, UTP14C, VAPA, XPO1, YWHAZ

Column: 427_2023_709_MOESM4_ESM.xlsx-KLF4_Targets_Enrichment-Unnamed_86
Caption: goal, we first performed enrichment analyses on the lists of the known targets of **4**  Supplemental data file 4. GO analyses of TFs KLF4, MITF, NR3C1, and SOX2. (XLSX 2673 kb)
Genes (60): ALS2CL, AP2A1, ARHGAP1, ARTN, BCL3, CALM1, CALM3, CALR, CALU, CCT7, CDK12, CDKN1A, CENPH, CENPQ, CHMP2A, COPS8, EGR3, FGF18, FGFR3, FOS, GFRA2, HNRNPL, HSP90AA1, HSP90AB1, HSPB1, JAK2, JAK3, KCNC2, KIF11, KIF2A, LDLRAP1, MFN2, MOS, NDC1, NR2F2, NRAS, PCNA, PLEKHG3, PRKAG1, PRKX, RALB, RAN, RARG, RHEB, RMI1, RNMT, RPL36A, RPLP2, RPS28, SEC13, SLC7A5, SOS1, SPTBN1, STX16, THBS3, TOMM40, TUBA1A, TUBB, TUBB2B, YES1
